Gene lists read by software from the paper's tables and supplementary files (Rummagene). Names were converted to human gene symbols, whatever the organism studied; row order is not kept.

Genes (10): ALKBH1, CDK5RAP1, FPGS, ISCA1, LIAS, NRDC, PCK2, PDP2, PDSS1, SUCLG2
Column: ADVS-9999-e78890-s003.xlsx-Sheet1-T_Genes

Paper: PMC13816249
